Paper: PMC12269308 (part 1 of 2)
Source: Rummagene, which extracts columns of genes from supplementary tables. Genes are given as human symbols even where the study used another organism, and not in the table's order.

Column: 13148_2025_Article_1921.nxml-Table_1-IC50_nM_1
Genes (7): HDAC1, HDAC10, HDAC11, HDAC2, HDAC3, HDAC6, HDAC8

Column: 13148_2025_Article_1921.nxml-Table_3-HDAC
Genes (5): HDAC10, HDAC2, HDAC3, HDAC7, HDAC8

Column: 13148_2025_1921_MOESM2_ESM.xlsx-Table_S4-ENSEMBL
Genes (1248): ABCA10, ABCA12, ABCA13, ABCA5, ABCA8, ABCB1, ABCB4, ABCD2, ABCG4, ABI3BP, ABLIM3, ACACB, ACKR1, ACRBP, ACSBG1, ACTA2, ACTL9, ACTN3, ACVR1C, ADAM22, ADAM28, ADAM29, ADAMTS20, ADAMTS6, ADAMTS9, ADAMTSL2, ADAP1, ADCY6, ADCYAP1, ADGRA1, ADGRB2, ADGRB3, ADGRG7, ADIPOQ, ADRA1D, ADRB2, AGBL1, AGMO, AHNAK2, AIG1, AK3, AK7, AKAP4, AKR1E2, ALDH1A2, ALDOC, ALPK1, ALPK3, ALS2CL, ALX1, AMH, AMN, AMPH, ANK3, ANKRD24, ANKRD33, ANKRD34C, ANKRD35, ANKRD45, ANKRD60, ANKRD9, APCDD1L, APLP1, AQP1, AQP2, ARAP3, ARG2, ARHGAP15, ARHGAP23, ARHGAP24, ARHGAP26, ARHGAP42, ARHGEF17, ARHGEF19, ARHGEF26, ARHGEF40, ARK2C, ARL14EPL, ARSI, ARX, ASAP2, ASB12, ASPH, ASPHD1, ASTN1, ASXL3, ATP10D, ATP1A2, ATP1B1, ATP4A, ATP9A, ATXN3L, AURKC, AVPR2, AXIN2, B3GAT1, BACE2, BANK1, BCAS4, BCHE, BCL6, BDKRB1, BFSP1, BICDL2, BIRC7, BMP10, BRICD5, BRINP3, BTBD16, BTNL8, BTNL9, C11orf96, C12orf75, C13orf46, C14orf39, C19orf67, C1QL1, C1QL4, C1orf116, C1orf198, C1orf226, C20orf204, C2orf72, C2orf78, C2orf81, C4orf54, C5orf58, C8G, C8orf74, CA1, CA2, CA3, CA9, CABLES2, CACNA1F, CACNA1G, CACNA1H, CACNA1I, CACNA2D4, CACNG8, CADPS2, CALB1, CALB2, CALCRL, CALHM5, CALY, CAMK2A, CAMK2N2, CAMK4, CAPN5, CAPS2, CARD16, CARMIL3, CASK, CASP1, CASP4, CASP5, CASP7, CASZ1, CATSPER1, CATSPERB, CAV1, CAV2, CAVIN2, CCDC102B, CCDC110, CCDC152, CCDC160, CCDC171, CCDC177, CCDC178, CCDC184, CCDC68, CCDC74A, CCDC88B, CCL2, CCL5, CCNB3, CCNJL, CCNO, CCR7, CD109, CD1D, CD22, CD226, CD247, CD34, CD36, CD3D, CD3G, CD40, CD44, CD82, CD96, CDH11, CDH15, CDH24, CDH7, CDHR1, CDHR3, CDKL5, CEBPE, CELA2B, CELSR3, CEND1, CEP126, CERCAM, CFAP20DC, CFAP221, CFAP298-TCP10L, CFAP299, CFAP47, CFAP54, CFAP96, CFHR3, CFHR4, CGB2, CH25H, CHP2, CHRM4, CHRNA2, CHST2, CHSY3, CILP, CILP2, CLC, CLCF1, CLCNKA, CLCNKB, CLDN10, CLDN11, CLDN14, CLDN16, CLEC11A, CLGN, CLIC6, CLSTN2, CMKLR1, CMTM5, CNR1, CNTN5, CNTNAP3, CNTNAP3B, COL11A1, COL1A1, COL1A2, COL3A1, COL6A1, COL6A2, COL6A3, COX6B2, COX7B2, CPEB2, CPNE5, CPXM2, CPZ, CREB3L1, CREB3L3, CRIP2, CRISPLD1, CRTAC1, CRYBA4, CRYBB1, CRYM, CSDC2, CSF2, CSMD3, CSRP1, CSRP2, CSTA, CT55, CTAGE9, CTHRC1, CXCL2, CXCL3, CXCR3, CYFIP2, CYP11A1, CYP19A1, CYP26A1, CYP26B1, CYP26C1, CYP4F2, DAAM2, DACT3, DAPP1, DBH, DCAF12L2, DCAF4L2, DCAF8L1, DCHS2, DCLK2, DCST2, DCT, DDAH2, DDN, DDR2, DDX43, DDX53, DDX60, DDX60L, DEFB124, DENND6B, DEUP1, DGKB, DGKG, DHDH, DHRS2, DHRS4, DHRS4L2, DHX58, DIRAS3, DLK1, DLX2, DMKN, DNAH3, DNAJB5, DOCK4, DOK6, DPY19L2, DPYSL2, DPYSL4, DRC10, DRD2, DSC3, DSEL, DSG3, DTX4, DUSP21, DYNC2H1, DZIP1L, ECE1, EDARADD, EDIL3, EDN2, EDNRB, EEF1A2, EEPD1, EFNA5, EFS, EGFLAM, EHD3, EIF4E3, ELF3, ELFN1, ELOVL7, EN1, ENDOD1, ENKUR, ENO2, ENPP3, ENTHD1, ENTPD3, ENTPD8, EPB42, EPS8L3, EREG, ERN2, ERVV-2, ESAM, ESPN, ESR2, ESRRB, ETV2, EVA1C, EVPL, EXOC1L, EYA1, EYS, F10, F13B, F2RL2, F8, FABP6, FAIM2, FAM114A1, FAM131C, FAM167A, FAM171B, FAM81B, FAS, FASLG, FAT1, FAT3, FAXDC2, FBN2, FBXO15, FCER1A, FCGR3A, FCGR3B, FCHO1, FCMR, FDXR, FERMT3, FFAR1, FGD6, FGF23, FGF5, FGF6, FGFBP3, FGL1, FGR, FHL1, FIBIN, FMN2, FMR1NB, FNDC11, FOSB, FOSL2, FOXD1, FOXG1, FOXO6, FOXS1, FPR1, FPR3, FREM1, FRMD1, FRMD3, FRMD6, FRY, FSD1, FSTL4, FTCD, FUT1, FUT2, FXYD7, FYB1, G0S2, GABBR1, GABRB1, GABRG1, GABRQ, GAGE1, GAGE2A, GAL3ST2, GALNT5, GAP43, GAS2L2, GATA4, GATA5, GBP1, GBP3, GBP4, GBP5, GBP6, GBP7, GCKR, GCNT1, GDPD2, GFAP, GFOD1, GJA1, GJA3, GK, GLIPR1L1, GLIS3, GLP1R, GLRA3, GMNC, GNA15, GNG11, GNG4, GNG8, GOLGA6L2, GOLGA6L7, GP6, GPC1, GPC6, GPIHBP1, GPR153, GPR155, GPR176, GPR183, GPR37, GPR37L1, GPR4, GPR55, GPR78, GPRC6A, GPX8, GRB7, GREM2, GRID1, GRIK1, GRIN2C, GRIN3B, GRK5, GRK7, GRM1, GRM4, GRPR, GUCA1B, GUCY2D, GUCY2F, GZMM, H2AP, H2BC26, H3-4, HAO1, HBE1, HCLS1, HCN2, HDGFL1, HELZ2, HES7, HEY1, HEYL, HGD, HJV, HKDC1, HLA-DPA1, HLA-F, HMGA2, HMSD, HNF4A, HNF4G, HPGD, HPGDS, HPSE, HPSE2, HRCT1, HRH1, HSD17B1, HTR1D, HTRA3, HYAL1, HYDIN, ID1, ID2, ID3, ID4, IFI27L2, IFITM3, IFT70A, IGFALS, IGFN1, IGLON5, IGSF1, IGSF11, IGSF9, IGSF9B, IL13RA2, IL17REL, IL1A, IL1RAP, IL1RAPL1, IL1RN, IL20RB, IL23A, IL3, IL33R, IL34, IL36B, IL36G, IL7R, INSRR, IQCN, IRX5, ISG20, ITGA11, ITGA2B, ITGA7, ITGA8, ITGB1BP2, ITGB3, ITGB4, ITIH4, ITIH5, ITPRIPL1, IZUMO4, JAG1, JAK3, JAM2, JPH4, KAZN, KCNAB1, KCNC2, KCND2, KCNG1, KCNH3, KCNJ16, KCNJ2, KCNK13, KCNK15, KCNK3, KCNN1, KCP, KCTD12, KIF19, KIF25, KIT, KITLG, KLF7, KLHDC7B, KLHL38, KLK1, KNDC1, KREMEN1, KRT12, KRT15, KRT17, KRT222, KRTAP19-1, KRTAP19-5, KRTAP5-1, L1CAM, LAIR2, LAMA5, LAMB3, LBH, LCN1, LCNL1, LDOC1, LEFTY1, LENG9, LGALS1, LGALS12, LGI4, LHFPL2, LHFPL3, LHX9, LINGO1, LMO3, LMOD2, LOC124909439, LPL, LRATD1, LRCH2, LRFN5, LRMDA, LRRC10B, LRRC36, LRRC3B, LRRC43, LRRC73, LRRIQ1, LRRK2, LRRTM4, LTBP2, LTF, LY6G6C, LY6G6F, LYPD3, LYPD4, LYSMD2, LYVE1, MAG, MAGEA10, MAGEB10, MAGEB16, MAGEB17, MAGEB4, MAGIX, MAMLD1, MAN1C1, MAP3K21, MAP3K5, MAP3K9, MAPK10, MAPK13, MARCHF4, MARCKS, MAT1A, MATN1, MBOAT2, MCAM, MCHR1, MDGA1, MDGA2, MEGF6, MELTF, MEOX2, MFAP3L, MGAT4C, MGMT, MME, MMP24, MMRN1, MMRN2, MNMIP1, MOBP, MORC1, MOV10L1, MOXD1, MPIG6B, MRC2, MRGPRE, MRO, MROH5, MS4A6A, MSMB, MSRB3, MT1A, MT1E, MT1G, MT1X, MT2A, MT4, MTMR11, MTUS1, MUC19, MX2, MYBPC3, MYCT1, MYH15, MYH6, MYH7, MYL7, MYO15B, MYO16, MYO1B, MYOF, MYOM1, MYRIP, MYT1, MYZAP, NAAA, NAALADL2, NALF1, NCCRP1, NCK2, NDRG1, NDRG4, NDST4, NEBL, NEDD9, NEU4, NGEF, NGFR, NID1, NKD1, NKX1-1, NKX3-2, NLGN2, NLRP6, NLRX1, NMUR1, NNMT, NOTCH2, NOXA1, NPAP1, NPFFR2, NPHS1, NR1I2, NR4A2, NR5A2, NRP1, NRP2, NRXN2, NT5E, NTN3, NTRK3, NTSR1, NUTM2D, NUTM2E, NXNL2, NXPH3, NYAP1, ODAD1, ODAD3, ODAM, OIT3, OLAH, OLFML2B, OMP, OR2A4, OR2AT4, OR2T10, OR52A5, OR8G3, OSBPL10, OSBPL6, OSMR, OTOP2, OTP, OTUB2, OXCT1, P2RX1, P2RY1, P4HTM, PAEP, PAGE2B, PAGE4, PAGE5, PALM2AKAP2, PALM3, PALMD, PAM, PANO1, PANX2, PAPPA, PAPPA2, PAQR9, PARD3B, PARP15, PBX3, PBX4, PCDH1, PCDH10, PCDH17, PCDH7, PCDH9, PCDHGA3, PCDHGA5, PCDHGA8, PCDHGA9, PCDHGB2, PCK1, PCSK1, PCSK2, PCSK9, PCYT1B, PDE11A, PDE2A, PDE4B, PDE4D, PDGFA, PDGFD, PDGFRB, PDGFRL, PDK3, PDLIM3, PDZD7, PECAM1, PERM1, PFKFB4, PFN2, PGAP4, PGF, PGM1, PHF24, PHOSPHO1, PHYHD1, PIEZO2, PIGZ, PINLYP, PIP5KL1, PIWIL2, PIWIL4, PKD1L2, PKHD1L1, PLA2G3, PLAAT3, PLAAT4, PLAC1, PLAGL1, PLB1, PLCD3, PLEKHB1, PLEKHG1, PLEKHN1, PLLP, PLP2, PLPP1, PLPP3, PLPPR4, PLSCR2, PLSCR4, PMP22, PNCK, PNMA3, PNOC, PODNL1, POFUT4, PON1, PON3, POSTN, PPEF1, PPFIA4, PPP1R16B, PPP1R1C, PPP1R27, PPP1R3A, PPP1R3E, PPP1R3G, PPP2R2C, PPP2R5C, PPP4R3C, PPY, PRCD, PRDM16, PRF1, PRKCH, PRKD1, PRKG2, PROB1, PROKR1, PROM2, PRPH, PRR16, PRR36, PRRT2, PRSS35, PSMB9, PTGER1, PTGES, PTGIR, PTGS1, PTGS2, PTHLH, PTPN22, PTPRM, PTPRN, PTPRO, PTPRU, PTX3, PURG, PWWP3B, PXDC1, PYGM, RAB26, RAB27B, RAD21L1, RADIL, RAG1, RAMP1, RAP1GAP2, RAP2B, RASAL1, RASAL2, RASEF, RASGEF1B, RASGRP3, RASSF9, RBM20, RBPMS2, RCN3, RDH10, RECK, REDIC1, REEP1, REM1, REN, RERG, RFLNB, RFPL4B, RFX6, RGL3, RGS4, RIN1, RLN3, RNASET2, RND3, RNF148, RNF182, ROBO2, RPH3AL, RPL10L, RSPH3, RSPO2, RTL9, RTN1, RTN4R, RUFY4, RUNDC3A, S100A16, S100A3, S100A6, S1PR5, SACK1B, SAMD14, SAMD4A, SAMD5, SARDH, SATB1, SAXO3, SBK1, SBK2, SBK3, SCART1, SCD5, SCG3, SCGN, SCIN, SCN1B, SCN2A, SCN4A, SCN7A, SCNN1D, SCRT1, SDC1, SDC3, SEC14L6, SELENOM, SEMA3E, SEMA3F, SERPINB9, SERTM2, SESN3, SESTD1, SFRP4, SFRP5, SFXN3, SGIP1, SH2D2A, SH2D6, SH3BGR, SH3TC2, SHANK1, SHC3, SHC4, SHISA4, SHISA7, SHOX2, SI, SIGLEC8, SIGLEC9, SIRPB2, SLAIN1, SLAMF9, SLC16A10, SLC16A3, SLC16A7, SLC1A2, SLC22A15, SLC22A17, SLC25A37, SLC25A52, SLC27A6, SLC2A10, SLC2A13, SLC2A4, SLC30A10, SLC30A4, SLC34A3, SLC35F3, SLC36A4, SLC44A4, SLC45A2, SLC4A1, SLC67A1, SLC6A15, SLC6A6, SLC6A8, SLCO2B1, SLCO6A1, SLFN14, SLIT3, SLITRK1, SLITRK6, SMCO4, SMIM10L2A, SMIM24, SMIM29, SMIM38, SMIM44, SMOC1, SMOC2, SMOX, SNAPC1, SNCG, SNPH, SNX21, SOD3, SOHLH2, SOSTDC1, SP5, SP6, SPAG1, SPAG4, SPANXA1, SPANXB1, SPATA31A6, SPATA31C1, SPATA31C2, SPATA31E1, SPON2, SPX, SRC, SRGN, SRMS, SRPX, SSC5D, SSX1, SSX2, SSX5, ST8SIA4, STC1, STOX1, STRIP2, SUCNR1, SULT2A1, SYCN, SYN3, SYNE1, SYNE3, SYNM, SYNPO2L, SYT11, SYT13, SYT3, TACC2, TANC2, TC2N, TCAF2, TCEA3, TCEAL4, TCN1, TDRD15, TENM1, TENT5A, TEX101, TEX11, TEX13B, TFEC, TGFBI, TGFBR3L, TIMP3, TLCD3B, TLR5, TLX2, TMEM108, TMEM163, TMEM170B, TMEM179, TMEM200B, TMEM207, TMEM247, TMEM37, TMEM45A, TMEM47, TMEM74, TMIE, TMOD2, TMPRSS11B, TMPRSS11E, TMSB15A, TMT1B, TMTC1, TMTC2, TNFAIP3, TNFRSF25, TNFSF13B, TNS1, TNS2, TNXB, TOPAZ1, TP63, TPBG, TPBGL, TPPP3, TRAF1, TRAM1L1, TRHDE, TRHR, TRIM10, TRIM15, TRIM29, TRIM36, TRIM54, TRIM67, TRIQK, TRO, TRPA1, TRPC1, TRPC3, TRPM4, TSLP, TSPAN33, TSPAN5, TSPAN9, TSPEAR, TSPYL6, TTC21A, TTLL7, TTR, TTYH2, TTYH3, TUBA4A, TUBB1, TUBB3, TUBB4A, TUBB8, TXNDC2, UCN2, UGT2B7, UNC13D, UNC5B, UPK1B, USP44, VASH1, VCAN, VCX3A, VCX3B, VDR, VENTX, VEPH1, VSIG10L, VSIG2, VSIR, VWA5A, WBP1, WDR17, WDR54, WFIKKN1, WNT7A, WNT9A, WSCD2, XKR8, ZAP70, ZBTB7C, ZC2HC1A, ZDHHC11B, ZDHHC19, ZFAND4, ZFHX4, ZFP82, ZMYND15, ZNF208, ZNF257, ZNF385D, ZNF43, ZNF462, ZNF467, ZNF486, ZNF488, ZNF502, ZNF541, ZNF549, ZNF569, ZNF570, ZNF585B, ZNF615, ZNF618, ZNF626, ZNF662, ZNF676, ZNF677, ZNF682, ZNF703, ZNF704, ZNF728, ZNF730, ZNF732, ZNF737, ZNF738, ZNF780B, ZNF793, ZNF80, ZNF844, ZNF85, ZNF862, ZNF875, ZNF879, ZNF90, ZNF93, ZP1, ZPLD1

Column: 13148_2025_1921_MOESM2_ESM.xlsx-Table_S4-GeneID
Genes (1249): ABCA10, ABCA12, ABCA13, ABCA5, ABCA8, ABCB1, ABCB4, ABCD2, ABCG4, ABI3BP, ABLIM3, ACACB, ACKR1, ACRBP, ACSBG1, ACTA2, ACTL9, ACTN3, ACVR1C, ADAM22, ADAM28, ADAM29, ADAMTS20, ADAMTS6, ADAMTS9, ADAMTSL2, ADAP1, ADCY6, ADCYAP1, ADGRA1, ADGRB2, ADGRB3, ADGRG7, ADIPOQ, ADRA1D, ADRB2, AGBL1, AGMO, AHNAK2, AIG1, AK3, AK7, AKAP4, AKR1E2, ALDH1A2, ALDOC, ALPK1, ALPK3, ALS2CL, ALX1, AMH, AMN, AMPH, ANK3, ANKRD24, ANKRD33, ANKRD34C, ANKRD35, ANKRD45, ANKRD60, ANKRD9, APCDD1L, APLP1, AQP1, AQP2, ARAP3, ARG2, ARHGAP15, ARHGAP23, ARHGAP24, ARHGAP26, ARHGAP42, ARHGEF17, ARHGEF19, ARHGEF26, ARHGEF40, ARK2C, ARL14EPL, ARSI, ARX, ASAP2, ASB12, ASPH, ASPHD1, ASTN1, ASXL3, ATP10D, ATP1A2, ATP1B1, ATP4A, ATP9A, ATXN3L, AURKC, AVPR2, AXIN2, B3GAT1, BACE2, BANK1, BCAS4, BCHE, BCL6, BDKRB1, BFSP1, BICDL2, BIRC7, BMP10, BRICD5, BRINP3, BTBD16, BTNL8, BTNL9, C11orf96, C12orf75, C13orf46, C14orf39, C19orf67, C1QL1, C1QL4, C1orf116, C1orf198, C1orf226, C20orf204, C2orf72, C2orf78, C2orf81, C4orf54, C5orf58, C8G, C8orf74, CA1, CA2, CA3, CA9, CABLES2, CACNA1F, CACNA1G, CACNA1H, CACNA1I, CACNA2D4, CACNG8, CADPS2, CALB1, CALB2, CALCRL, CALHM5, CALY, CAMK2A, CAMK2N2, CAMK4, CAPN5, CAPS2, CARD16, CARMIL3, CASK, CASP1, CASP4, CASP5, CASP7, CASZ1, CATSPER1, CATSPERB, CAV1, CAV2, CAVIN2, CCDC102B, CCDC110, CCDC152, CCDC160, CCDC171, CCDC177, CCDC178, CCDC184, CCDC68, CCDC74A, CCDC88B, CCL2, CCL5, CCNB3, CCNJL, CCNO, CCR7, CD109, CD1D, CD22, CD226, CD247, CD34, CD36, CD3D, CD3G, CD40, CD44, CD82, CD96, CDH11, CDH15, CDH24, CDH7, CDHR1, CDHR3, CDKL5, CEBPE, CELA2B, CELSR3, CEND1, CEP126, CERCAM, CFAP20DC, CFAP221, CFAP298-TCP10L, CFAP299, CFAP47, CFAP54, CFAP96, CFHR3, CFHR4, CGB2, CH25H, CHP2, CHRM4, CHRNA2, CHST2, CHSY3, CILP, CILP2, CLC, CLCF1, CLCNKA, CLCNKB, CLDN10, CLDN11, CLDN14, CLDN16, CLEC11A, CLGN, CLIC6, CLSTN2, CMKLR1, CMTM5, CNR1, CNTN5, CNTNAP3, CNTNAP3B, COL11A1, COL1A1, COL1A2, COL3A1, COL6A1, COL6A2, COL6A3, COX6B2, COX7B2, CPEB2, CPNE5, CPXM2, CPZ, CREB3L1, CREB3L3, CRIP2, CRISPLD1, CRTAC1, CRYBA4, CRYBB1, CRYM, CSDC2, CSF2, CSMD3, CSRP1, CSRP2, CSTA, CT55, CTAGE9, CTHRC1, CXCL2, CXCL3, CXCR3, CYFIP2, CYP11A1, CYP19A1, CYP26A1, CYP26B1, CYP26C1, CYP4F2, DAAM2, DACT3, DAPP1, DBH, DCAF12L2, DCAF4L2, DCAF8L1, DCHS2, DCLK2, DCST2, DCT, DDAH2, DDN, DDR2, DDX43, DDX53, DDX60, DDX60L, DEFB124, DENND6B, DEUP1, DGKB, DGKG, DHDH, DHRS2, DHRS4, DHRS4L2, DHX58, DIRAS3, DLK1, DLX2, DMKN, DNAH3, DNAJB5, DOCK4, DOK6, DPY19L2, DPYSL2, DPYSL4, DRC10, DRD2, DSC3, DSEL, DSG3, DTX4, DUSP21, DYNC2H1, DZIP1L, ECE1, EDARADD, EDIL3, EDN2, EDNRB, EEF1A2, EEPD1, EFNA5, EFS, EGFLAM, EHD3, EIF4E3, ELF3, ELFN1, ELOVL7, EN1, ENDOD1, ENKUR, ENO2, ENPP3, ENTHD1, ENTPD3, ENTPD8, EPB42, EPS8L3, EREG, ERN2, ERVV-2, ESAM, ESPN, ESR2, ESRRB, ETV2, EVA1C, EVPL, EXOC1L, EYA1, EYS, F10, F13B, F2RL2, F8, FABP6, FAIM2, FAM114A1, FAM131C, FAM167A, FAM171B, FAM81B, FAS, FASLG, FAT1, FAT3, FAXDC2, FBN2, FBXO15, FCER1A, FCGR3A, FCGR3B, FCHO1, FCMR, FDXR, FERMT3, FFAR1, FGD6, FGF23, FGF5, FGF6, FGFBP3, FGL1, FGR, FHL1, FIBIN, FMN2, FMR1NB, FNDC11, FOSB, FOSL2, FOXD1, FOXG1, FOXO6, FOXS1, FPR1, FPR3, FREM1, FRMD1, FRMD3, FRMD6, FRY, FSD1, FSTL4, FTCD, FUT1, FUT2, FXYD7, FYB1, G0S2, GABBR1, GABRB1, GABRG1, GABRQ, GAGE1, GAGE2E, GAL3ST2, GALNT5, GAP43, GAS2L2, GATA4, GATA5, GBP1, GBP3, GBP4, GBP5, GBP6, GBP7, GCKR, GCNT1, GDPD2, GFAP, GFOD1, GJA1, GJA3, GK, GLIPR1L1, GLIS3, GLP1R, GLRA3, GMNC, GNA15, GNG11, GNG4, GNG8, GOLGA6L2, GOLGA6L7, GP6, GPC1, GPC6, GPIHBP1, GPR153, GPR155, GPR176, GPR183, GPR37, GPR37L1, GPR4, GPR55, GPR78, GPRC6A, GPX8, GRB7, GREM2, GRID1, GRIK1, GRIN2C, GRIN3B, GRK5, GRK7, GRM1, GRM4, GRPR, GUCA1B, GUCY2D, GUCY2F, GZMM, H2AP, H2BC26, H3-4, HAO1, HBE1, HCLS1, HCN2, HDGFL1, HELZ2, HES7, HEY1, HEYL, HGD, HJV, HKDC1, HLA-DPA1, HLA-F, HMGA2, HMSD, HNF4A, HNF4G, HPGD, HPGDS, HPSE, HPSE2, HRCT1, HRH1, HSD17B1, HTR1D, HTRA3, HYAL1, HYDIN, ID1, ID2, ID3, ID4, IFI27L2, IFITM3, IFT70A, IGFALS, IGFN1, IGLON5, IGSF1, IGSF11, IGSF9, IGSF9B, IL13RA2, IL17REL, IL1A, IL1RAP, IL1RAPL1, IL1RN, IL20RB, IL23A, IL3, IL33R, IL34, IL36B, IL36G, IL7R, INSRR, IQCN, IRX5, ISG20, ITGA11, ITGA2B, ITGA7, ITGA8, ITGB1BP2, ITGB3, ITGB4, ITIH4, ITIH5, ITPRIPL1, IZUMO4, JAG1, JAK3, JAM2, JPH4, KAZN, KCNAB1, KCNC2, KCND2, KCNG1, KCNH3, KCNJ16, KCNJ2, KCNK13, KCNK15, KCNK3, KCNN1, KCP, KCTD12, KIF19, KIF25, KIT, KITLG, KLF7, KLHDC7B, KLHL38, KLK1, KNDC1, KREMEN1, KRT12, KRT15, KRT17, KRT222, KRTAP19-1, KRTAP19-5, KRTAP5-1, L1CAM, LAIR2, LAMA5, LAMB3, LBH, LCN1, LCNL1, LDOC1, LEFTY1, LENG9, LGALS1, LGALS12, LGI4, LHFPL2, LHFPL3, LHX9, LINGO1, LMO3, LMOD2, LOC107986768, LOC124901104, LOC124909439, LPL, LRATD1, LRCH2, LRFN5, LRMDA, LRRC10B, LRRC36, LRRC3B, LRRC43, LRRC73, LRRIQ1, LRRK2, LRRTM4, LTBP2, LTF, LY6G6C, LY6G6F, LYPD3, LYPD4, LYSMD2, LYVE1, MAG, MAGEA10, MAGEB10, MAGEB16, MAGEB17, MAGEB4, MAGIX, MAMLD1, MAN1C1, MAP3K21, MAP3K5, MAP3K9, MAPK10, MAPK13, MARCHF4, MARCKS, MAT1A, MATN1, MBOAT2, MCAM, MCHR1, MDGA1, MDGA2, MEGF6, MELTF, MEOX2, MFAP3L, MGAT4C, MGMT, MME, MMP24, MMRN1, MMRN2, MNMIP1, MOBP, MORC1, MOV10L1, MOXD1, MPIG6B, MRC2, MRGPRE, MRO, MROH5, MS4A6A, MSMB, MSRB3, MT1A, MT1E, MT1G, MT1X, MT2A, MT4, MTMR11, MTUS1, MUC19, MX2, MYBPC3, MYCT1, MYH15, MYH6, MYH7, MYL7, MYO15B, MYO16, MYO1B, MYOF, MYOM1, MYRIP, MYT1, MYZAP, NAAA, NAALADL2, NALF1, NCCRP1, NCK2, NCOR2, NDRG1, NDRG4, NDST4, NEBL, NEDD9, NEU4, NGEF, NGFR, NID1, NKD1, NKX1-1, NKX3-2, NLGN2, NLRP6, NLRX1, NMUR1, NNMT, NOTCH2, NOXA1, NPAP1, NPFFR2, NPHS1, NR1I2, NR4A2, NR5A2, NRP1, NRP2, NRXN2, NT5E, NTN3, NTRK3, NTSR1, NUTM2D, NUTM2E, NXNL2, NXPH3, NYAP1, ODAD1, ODAD3, ODAM, OIT3, OLAH, OLFML2B, OMP, OR2A4, OR2AT4, OR2T10, OR52A5, OSBPL10, OSBPL6, OSMR, OTOP2, OTP, OTUB2, OXCT1, P2RX1, P2RY1, P4HTM, PAEP, PAGE2B, PAGE4, PAGE5, PALM2AKAP2, PALM3, PALMD, PAM, PANO1, PANX2, PAPPA, PAPPA2, PAQR9, PARD3B, PARP15, PBX3, PBX4, PCDH1, PCDH10, PCDH17, PCDH7, PCDH9, PCDHGA3, PCDHGA5, PCDHGA8, PCDHGA9, PCDHGB2, PCK1, PCSK1, PCSK2, PCSK9, PCYT1B, PDE11A, PDE2A, PDE4B, PDE4D, PDGFA, PDGFD, PDGFRB, PDGFRL, PDK3, PDLIM3, PDZD7, PECAM1, PERM1, PFKFB4, PFN2, PGAP4, PGF, PGM1, PHF24, PHOSPHO1, PHYHD1, PIEZO2, PIGZ, PINLYP, PIP5KL1, PIWIL2, PIWIL4, PKD1L2, PKHD1L1, PLA2G3, PLAAT3, PLAAT4, PLAC1, PLAGL1, PLB1, PLCD3, PLEKHB1, PLEKHG1, PLEKHN1, PLLP, PLP2, PLPP1, PLPP3, PLPPR4, PLSCR2, PLSCR4, PMP22, PNCK, PNMA3, PNOC, PODNL1, POFUT4, PON1, PON3, POSTN, PPEF1, PPFIA4, PPP1R16B, PPP1R1C, PPP1R27, PPP1R3A, PPP1R3E, PPP1R3G, PPP2R2C, PPP2R5C, PPP4R3C, PPY, PRCD, PRDM16, PRF1, PRKCH, PRKD1, PRKG2, PROB1, PROKR1, PROM2, PRPH, PRR16, PRR36, PRRT2, PRSS35, PSMB9, PTGER1, PTGES, PTGIR, PTGS1, PTGS2, PTHLH, PTPN22, PTPRM, PTPRN, PTPRO, PTPRU, PTX3, PURG, PWWP3B, PXDC1, PYGM, RAB26, RAB27B, RAD21L1, RADIL, RAG1, RAMP1, RAP1GAP2, RAP2B, RASAL1, RASAL2, RASEF, RASGEF1B, RASGRP3, RASSF9, RBM20, RBPMS2, RCN3, RDH10, RECK, REDIC1, REEP1, REM1, REN, RERG, RFLNB, RFPL4B, RFX6, RGL3, RGS4, RIN1, RLN3, RNASET2, RND3, RNF148, RNF182, ROBO2, RPH3AL, RPL10L, RSPH3, RSPO2, RTL9, RTN1, RTN4R, RUFY4, RUNDC3A, S100A16, S100A3, S100A6, S1PR5, SACK1B, SAMD14, SAMD4A, SAMD5, SARDH, SATB1, SAXO3, SBK1, SBK2, SBK3, SCART1, SCD5, SCG3, SCGN, SCIN, SCN1B, SCN2A, SCN4A, SCN7A, SCNN1D, SCRT1, SDC1, SDC3, SEC14L6, SELENOM, SEMA3E, SEMA3F, SERPINB9, SERTM2, SESN3, SESTD1, SFRP4, SFRP5, SFXN3, SGIP1, SH2D2A, SH2D6, SH3BGR, SH3TC2, SHANK1, SHC3, SHC4, SHISA4, SHISA7, SHOX2, SI, SIGLEC8, SIGLEC9, SIRPB2, SLAIN1, SLAMF9, SLC16A10, SLC16A3, SLC16A7, SLC1A2, SLC22A15, SLC22A17, SLC25A37, SLC25A52, SLC27A6, SLC2A10, SLC2A13, SLC2A4, SLC30A10, SLC30A4, SLC34A3, SLC35F3, SLC36A4, SLC44A4, SLC45A2, SLC4A1, SLC6A15, SLC6A6, SLC6A8, SLCO2B1, SLCO6A1, SLFN14, SLIT3, SLITRK1, SLITRK6, SMCO4, SMIM10L2A, SMIM24, SMIM29, SMIM38, SMIM44, SMOC1, SMOC2, SMOX, SNAPC1, SNCG, SNPH, SNX21, SOD3, SOHLH2, SOSTDC1, SP5, SP6, SPAG1, SPAG4, SPANXA1, SPANXB1, SPATA31A6, SPATA31C1, SPATA31C2, SPATA31E1, SPON2, SPX, SRC, SRGN, SRMS, SRPX, SSC5D, SSX1, SSX2, SSX5, ST8SIA4, STC1, STOX1, STRIP2, SUCNR1, SULT2A1, SYCN, SYN3, SYNE1, SYNE3, SYNM, SYNPO2L, SYT11, SYT13, SYT3, TACC2, TANC2, TC2N, TCAF2, TCEA3, TCEAL4, TCN1, TDRD15, TENM1, TENT5A, TEX101, TEX11, TEX13B, TFEC, TGFBI, TGFBR3L, TIMP3, TLCD3B, TLR5, TLX2, TMEM108, TMEM163, TMEM170B, TMEM179, TMEM200B, TMEM207, TMEM247, TMEM37, TMEM45A, TMEM47, TMEM74, TMIE, TMOD2, TMPRSS11B, TMPRSS11E, TMSB15A, TMT1B, TMTC1, TMTC2, TNFAIP3, TNFRSF25, TNFSF13B, TNS1, TNS2, TNXB, TOPAZ1, TP63, TPBG, TPBGL, TPPP3, TRAF1, TRAM1L1, TRHDE, TRHR, TRIM10, TRIM15, TRIM29, TRIM36, TRIM54, TRIM67, TRIQK, TRO, TRPA1, TRPC1, TRPC3, TRPM4, TSLP, TSPAN33, TSPAN5, TSPAN9, TSPEAR, TSPYL6, TTC21A, TTLL7, TTR, TTYH2, TTYH3, TUBA4A, TUBB1, TUBB3, TUBB4A, TUBB8, TXNDC2, UCN2, UGT2B7, UNC13D, UNC5B, UPK1B, USP44, VASH1, VCAN, VCX3A, VCX3B, VDR, VENTX, VEPH1, VSIG10L, VSIG2, VSIR, VWA5A, WBP1, WDR17, WDR54, WFIKKN1, WNT7A, WNT9A, WSCD2, XKR8, ZAP70, ZBTB7C, ZC2HC1A, ZDHHC11B, ZDHHC19, ZFAND4, ZFHX4, ZFP82, ZMYND15, ZNF208, ZNF257, ZNF385D, ZNF43, ZNF462, ZNF467, ZNF486, ZNF488, ZNF502, ZNF541, ZNF549, ZNF569, ZNF570, ZNF585B, ZNF615, ZNF618, ZNF626, ZNF662, ZNF676, ZNF677, ZNF682, ZNF703, ZNF704, ZNF728, ZNF730, ZNF732, ZNF737, ZNF738, ZNF780B, ZNF793, ZNF80, ZNF844, ZNF85, ZNF862, ZNF875, ZNF879, ZNF90, ZNF93, ZP1, ZPLD1

Column: 13148_2025_1921_MOESM2_ESM.xlsx-Table_S5-ENSEMBL
Genes (656): AADAT, ABAT, ABCG2, ABLIM1, ABR, ACOXL, ACP3, ACP5, ACP6, ACSM1, ACSM3, ACSS1, ACTL8, ADAM19, ADAMTS10, ADCY9, ADGRG6, ADGRL3, ADRA1B, ADTRP, AEBP1, AFAP1, AFP, AHR, AKAP12, AKAP13, ALB, ALDH1A1, ALDH1L1, ALOX5, AMIGO2, AMOTL2, ANGPTL6, ANK2, ANKAR, ANKEF1, ANKRD1, ANKRD18A, ANKRD6, ANKRD62, ANO4, APBB1, APBB2, APOL1, AR, ARAP2, ARHGAP22, ARHGAP31, ARHGAP8, ARHGDIB, ARHGDIG, ARHGEF9, ARL11, ARL9, ARMC3, ARMCX4, ART4, ASB14, ASIC1, ASRGL1, ASS1, AVEN, B4GALNT3, BAIAP2L1, BCL2, BCL2L11, BICDL1, BLACAT1, BMF, BMP7, BOLA1, BSPRY, C1QTNF3, C1orf115, C6orf141, C9orf72, CA8, CAB39L, CABLES1, CALD1, CAMK1D, CAMK2D, CAMKV, CAPN11, CARD10, CARMIL1, CARMIL2, CCDC149, CCDC150, CCDC30, CCIN, CCL3, CCL4L2, CCND2, CD24, CD302, CD33, CD48, CD80, CDH17, CDH19, CDH8, CDYL2, CECR2, CELF2, CEP41, CES3, CFAP73, CHAC1, CHST15, CHST3, CILK1, CKAP4, CKMT1B, CLCA1, CLCA2, CLCN1, CLCN4, CLEC2L, CLEC4D, CLEC6A, CLIP4, CLPSL2, CLVS2, CMPK2, CMTM7, CNN3, CNTLN, CNTNAP4, COBL, COL23A1, COL9A2, CORIN, CPNE4, CPVL, CRACD, CRIM1, CRISPLD2, CRMP1, CRYBG1, CSF2RA, CSF2RB, CSF3R, CT83, CTAG2, CTNNA2, CTSE, CTSH, CTSO, CTSS, CTSV, CTTNBP2, CXXC4, CYP1A1, DCAF4L1, DDC, DENND2D, DIAPH2, DIPK1A, DISP1, DLX3, DLX4, DNAH5, DNAJC15, DOCK2, DPYSL5, DTHD1, DTNA, DYNC1I1, DYSF, EBLN1, EDA2R, EFCAB8, ELSPBP1, EMP1, EMX1, ENAH, ENPEP, ENPP6, EPB41L2, EPB41L3, EPSTI1, EQTN, ERVMER34-1, EVC, EVC2, EVI2A, EXO5, F3, F8A1, F8A3, FAAH2, FAM110B, FAM174B, FAM181B, FAM20C, FAM78B, FAM90A1, FAM9C, FBLN2, FBXO16, FBXO36, FBXO6, FBXW12, FGD1, FGD4, FGF13, FGFR1, FIGNL2, FMN1, FOXC1, FOXO1, FRMD4A, FRMD4B, FST, FUT8, FZD3, FZD6, GAB4, GABRA2, GABRG2, GASK1B, GATA6, GDF3, GEM, GFRA3, GGT5, GJA5, GJB7, GLDC, GLRB, GOLM1, GPR157, GPR174, GPR27, GPRC5A, GRAMD2A, GREB1, GRHL3, GRIA1, GRID2, GSAP, GSDMC, GSTA2, GSTA4, GYG2, GYPA, GYPB, GYPE, H2BC9, HACD1, HBB, HBD, HDAC9, HDHD3, HEPACAM2, HERC5, HESX1, HEY2, HHAT, HIVEP3, HLA-A, HMGN5, HMX2, HOMER2, HOOK1, HOXA1, HOXA10, HOXA11, HOXB13, HOXC10, HOXC11, HOXC12, HOXC13, HOXD13, HOXD3, HOXD4, HPDL, HRK, HVCN1, IFIT1, IFIT2, IFIT5, IFNLR1, IGF1, IGFBP3, IKZF2, IKZF3, IL10RA, IL17RD, IL24, IL6R, IMPG1, INA, INHBA, IQSEC3, IRAG2, IRS1, IRX4, ISM1, ITGAM, ITGB2, ITK, ITPR3, JPH1, JPH3, KBTBD11, KCNG3, KCNH1, KCNJ6, KCNQ4, KDF1, KDR, KIF1A, KIRREL3, KLF14, KLF15, KLF8, KLHDC7A, KLHDC8A, KLHL30, KLHL31, KLK6, KLRC1, KLRC3, KLRC4, LAMA3, LARP6, LCT, LEF1, LEFTY2, LEPR, LFNG, LGALS3BP, LGALS9, LGMN, LHX1, LINGO3, LIPA, LMNTD1, LONRF3, LPCAT2, LRIG3, LRP4, LRRC1, LRRC49, LRRK1, LRRTM1, LST1, LTB, LYZ, MACROD2, MAF, MAGEA1, MAGEA4, MAGEE1, MAJIN, MALT1, MAPT, MARVELD3, MATCAP2, MBNL3, MCTP2, MCTS1, MEIOC, MEST, MEX3B, MID1, MILR1, MINAR1, MLLT3, MLPH, MMP1, MMP10, MMP2, MOB3B, MORC4, MS4A4A, MTARC1, MTARC2, MTX3, MUC4, MYLK, MYOZ1, NAV2, NCF4, NCR1, NDN, NEK6, NFASC, NHLH1, NHLRC1, NINL, NKD2, NKX2-2, NLGN4X, NLRP7, NPAS2, NPNT, NPTX1, NPTXR, NPW, NRCAM, NRXN3, NSUN7, NTN1, NWD2, NXN, NYNRIN, ONECUT2, OR1E1, OR3A3, OXTR, P2RX5, P2RY2, PADI4, PAK1, PARP8, PAWR, PBX1, PCED1B, PCOLCE2, PDE1B, PDE9A, PDGFC, PEAK3, PGCKA1, PHACTR3, PHEX, PHF21B, PITX1, PITX2, PKHD1, PLAAT1, PLCL2, PLEKHA7, PLEKHG3, PLG, PLGRKT, PLK2, PLOD2, PMAIP1, PNMA5, PNMA6E, PODXL, POF1B, POLN, POPDC3, POU4F3, POU6F2, PPP1R3C, PRKCE, PRKCZ, PROCR, PROX1, PRPS1, PRR9, PRSS23, PRSS8, PRTG, PRXL2A, PSMB8, PTGR1, PTPN3, PTPRG, PTPRK, PVALEF, PYGO1, RAB17, RAB27A, RAB7B, RADX, RANBP17, RAPH1, RASGRF1, RASGRP4, RASSF2, RASSF8, RBBP9, RBM44, RBMS1, RCAN3, RCSD1, RETREG1, RGPD5, RGPD8, RGS16, RGS6, RHOU, RHOXF1, RIMS4, RIN3, RNASE6, RNF125, RNF17, RNF183, RNF208, RNF43, RRAGD, RSAD2, RSPH1, RUNX2, RUNX3, RYR2, RYR3, S100A10, SACK1A, SAMD12, SAMD3, SAMD9L, SCAMP5, SDR42E1, SEMA3D, SEPTIN10, SERPINB2, SERPINE2, SETBP1, SETD7, SGMS2, SGPP2, SH3BP4, SH3D19, SH3RF1, SH3RF3, SHE, SIPA1L2, SIX1, SLAMF1, SLAMF6, SLC13A5, SLC18A2, SLC30A2, SLC37A1, SLC4A8, SLC6A13, SLC6A14, SLC6A19, SLC7A2, SLC7A5, SLFN11, SLFN12L, SMAD1, SMAD7, SMAD9, SMARCA1, SMARCD3, SMO, SMPDL3B, SNRPN, SOWAHC, SOX1, SOX13, SOX21, SOX30, SOX6, SP9, SPATA22, SPSB1, SPTAN1, SPTBN1, SSTR3, ST3GAL6, ST6GALNAC5, ST8SIA5, STAG3, STAP1, STXBP6, SYCE1, SYCP2, SYTL2, TAS2R60, TBC1D16, TBX1, TBX2, TDO2, TDRD5, TECTA, TENT5D, TF, TFAP2B, TGFBR2, THAP10, THBS1, THRB, TINCR, TMC3, TMC5, TMCO4, TMEM100, TMEM144, TMEM14A, TMEM176A, TMEM176B, TMEM200A, TMPRSS13, TMPRSS3, TNFRSF19, TNFRSF8, TNFSF10, TNFSF15, TRABD2A, TRDN, TRIB2, TRIM26, TRIM71, TRIML2, TRIO, TRPV1, TRPV3, TRPV4, TRPV6, TSC22D3, TSPAN15, TSPAN6, TSPYL5, TUB, TUBA3C, TXK, UACA, UBASH3A, UBASH3B, UBTD2, USP13, UTS2, VAV1, VIL1, WDFY4, WDR72, WIPF3, WNK2, WNT10A, WNT10B, YBX2, ZBTB8A, ZC3HAV1L, ZDBF2, ZFP28, ZFP42, ZHX2, ZIC1, ZIC4, ZNF214, ZNF334, ZNF382, ZNF415, ZNF470, ZNF471, ZNF516, ZNF521, ZNF667, ZNF71, ZNF827, ZNF853, ZSCAN16, ZSCAN23, ZXDA
